Paper: PMC4333391 (part 4 of 4)
Source: Rummagene, which extracts columns of genes from supplementary tables. Genes are given as human symbols even where the study used another organism, and not in the table's order.

Column: supp_gku1340_nar-00947-x-2014-File012.xls-STEP4b-SYMBOL
Caption: SUPPLEMENTARY DATA
Genes (1356): AADAT AAMDC ABCA1 ABCB1 ABCC4 ABCC5 ABCD3 ABCG4 ABI3 ABL1 ABLIM1 ABTB3 ACAT2 ACBD7 ACSBG1 ACSL5 ACSS2 ACTN1 ACTN4 ACVR1B ADA ADAMTSL2 ADAP1 ADARB1 ADCY7 ADGRG1 AEBP1 AGBL5 AGTRAP AHI1 AHNAK AKAP11 AKR1C3 AKTIP ALDH1A2 ALDH3A2 ALDH7A1 ALDOC ALYREF AMD1 AMOTL2 ANKLE2 ANLN ANO6 ANTXR1 ANTXR2 ANXA2 ANXA2R AOAH AP1M1 APIP APOBEC3G APOLD1 AQP3 ARHGAP11B ARHGAP19 ARHGAP23 ARHGAP25 ARHGAP30 ARHGAP33 ARHGAP45 ARHGAP9 ARHGEF10 ARID3A ARL14EP ARL5C ARL6IP1 ARL6IP5 ARPP21 ARRDC3 ASF1B ASIC1 ASNS ASPM ATAD1 ATAD2 ATF7IP2 ATM ATP1A1 ATP23 ATP6V0A2 ATP6V0E1 ATP6V0E2 ATPAF1 AURKA AURKB AUTS2 B2M B9D2 BACH2 BARD1 BBS2 BCAS4 BCDIN3D BCL2 BCL2L1 BCL7A BCL9L BHLHE40 BIN1 BIRC3 BIRC5 BIVM BMF BNIP3 BRD2 BRD3 BRD8 BRF2 BRSK1 BTG2 BTG3 BTLA BTN2A1 BTN3A1 BTN3A2 BTN3A3 BUB1 BYSL C11orf21 C17orf67 C19orf12 C1orf162 C21orf58 C3orf52 CABIN1 CACHD1 CACNB3 CALN1 CAP1 CAPN5 CARD11 CARHSP1 CARNS1 CASP1 CASP3 CASP4 CBFA2T3 CBLB CBX3 CCDC167 CCDC34 CCDC88C CCDC9B CCL5 CCNA2 CCNB1 CCNB2 CCND2 CCNE2 CCNF CCP110 CCR7 CD151 CD1A CD1B CD1C CD1D CD1E CD226 CD244 CD248 CD27 CD28 CD4 CD44 CD48 CD5 CD53 CD6 CD63 CD69 CD7 CD74 CD79A CD79B CD96 CDC20 CDC25A CDC25C CDC42EP4 CDC42SE2 CDC45 CDCA2 CDCA3 CDCA4 CDCA5 CDCA7L CDCA8 CDH1 CDH23 CDK2 CDK2AP1 CDK6 CDKN1A CDKN2D CDKN3 CDR2 CDRT4 CDT1 CEBPB CEBPG CELA1 CEMIP2 CENPA CENPF CENPM CENPN CENPU CENPV CEP128 CEP152 CEP41 CEP55 CEP70 CERK CHCHD10 CHCHD7 CHD1 CHD3 CHD7 CHEK1 CHGB CHRNA3 CHST15 CIB2 CKAP2L CKAP5 CKS1B CKS2 CLCC1 CLDN1 CLEC2B CLEC2D CLHC1 CLPTM1L CLYBL CMTR2 CNN2 CNPY3 COA1 COMMD4 COMMD7 COQ2 CORO1A CORO1C COTL1 COX10 CPA5 CPLX1 CRAMP1 CRBN CRELD1 CRLF3 CRTC3 CST7 CTCF CTCFL CTLA4 CTNNAL1 CTSC CTSW CYBA CYFIP2 CYLD CYP2J2 CYP2U1 CYTH2 CYTH4 CYTIP DAB2 DAGLB DAPK1 DBN1 DBNDD2 DCHS1 DCK DCTN3 DDR1 DDX10 DDX11 DDX60 DEF6 DENND11 DENND2D DEPDC1 DEPDC1B DERA DGKE DHRS3 DHX58 DIAPH3 DIP2A DIPK1C DLGAP5 DLL1 DMWD DNA2 DNAAF5 DNAH1 DNAJB6 DNAJC9 DNTT DOCK10 DONSON DPEP2 DPYSL2 DSG2 DSN1 DTL DUSP10 DUSP2 DUSP22 DUSP5 DUT DVL3 DYNC2I2 DYNLL1 DYNLL2 DYRK2 DYSF E2F2 E2F7 ECT2 EDEM1 EEF1G EEIG1 EEPD1 EFNB2 EGR2 EHD1 EHD4 EIF1 EIF4A3 EIF4H ELAPOR1 ELFN2 ELMO2 ELOVL4 EMILIN2 EML3 EML4 EMP3 ENKD1 ENO2 ENOSF1 ENPP2 ENTR1 EOMES EPHA1 EPHB6 EPOP EPSTI1 ERMP1 ERN1 ESD ESPL1 ESYT1 ESYT2 ETV6 EVA1C EVI2B EWSR1 EXO1 EZH2 FA2H FAF1 FAM107B FAM111A FAM117B FAM167A FAM171A1 FAM3B FAM53B FAM53C FANCI FASN FASTKD4 FBH1 FBLN2 FBLN5 FBXL12 FBXO31 FBXO43 FBXO5 FBXO6 FCGBP FCGRT FCMR FCRL3 FEM1A FEN1 FGD3 FGFBP2 FGFR3 FIGNL1 FIRRM FKBP11 FLOT2 FLT3LG FMNL3 FOS FOSB FOXM1 FOXO1 FTL FXR1 FXYD5 FYN FZD3 GAB2 GADD45A GADD45B GAL3ST4 GALNT10 GALNT11 GAPDH GAPVD1 GARRE1 GBP1 GBP2 GBP4 GBP5 GCA GFI1 GGH GIMAP1 GIMAP4 GIMAP5 GIMAP6 GIMAP7 GIMAP8 GINS2 GJB2 GJB6 GJC2 GLCCI1 GLRX GLRX5 GMNN GNA15 GNG4 GNG8 GNPDA1 GPD1L GPR137B GPR18 GPR183 GPR19 GPR55 GPSM2 GPX4 GRAMD2B GSE1 GSTK1 GSTO1 GTF3C5 GTSE1 GUCY1A1 GYPC GZMA GZMB GZMK GZMM H1-0 H1-10 H1-2 H1-5 H2AC12 H2AC17 H2AC18 H2AC19 H2AC20 H2AC4 H2AC8 H2AJ H2AX H2AZ1 H2AZ2 H2BC14 H2BC9 H3-3A H3-3B H3C12 H3C13 H3C15 H3C3 H3C7 H3C8 H4C1 H4C14 H4C3 HADH HAPLN3 HAVCR2 HCLS1 HCST HDAC7 HDGF HEBP2 HELLS HELZ2 HERC1 HERC6 HFE HHIP HINT2 HIRIP3 HIVEP1 HJURP HKDC1 HLA-A HLA-B HLA-C HLA-DMB HLA-DOA HLA-E HLA-F HLA-G HMGB2 HMGN2 HMMR HNRNPA3 HNRNPAB HNRNPD HNRNPH1 HNRNPM HNRNPUL1 HOPX HOXA9 HRK HROB HSCB HSF2 HSH2D HSP90AA1 ICAM2 ICAM3 ICOS ID2 ID3 IDH2 IDH3A IFI35 IFI44 IFI44L IFI6 IFIH1 IFIT1 IFITM1 IFITM2 IFITM3 IFNGR1 IFT122 IGF2BP2 IGFBP5 IGFLR1 IGLL1 IKBKE IKZF4 IL10RA IL16 IL21R IL27RA IL2RB IL32 IL4R IL7R ILF2 ILF3 ING2 INPP5D INSIG1 INTS1 INTS6 IQCN IQGAP1 IRAK2 IRF2BP2 IRF2BPL IRF7 IRF8 IRF9 IRS1 IRX5 ISG15 ITGB7 IVNS1ABP JADE2 JAM3 JAML JPH1 JUNB KAT2B KATNAL1 KBTBD11 KCNF1 KCNMB4 KCTD3 KDM1A KDSR KIAA1671 KIF11 KIF14 KIF15 KIF18A KIF20A KIF20B KIF23 KIF24 KIF2C KIFC1 KIR2DL4 KLF2 KLF9 KLHL22 KLHL5 KLHL6 KLRB1 KLRC3 KNL1 KNSTRN KPNA2 KRT72 KRT73 LAMC2 LAMP3 LAT2 LAX1 LAYN LBH LCP2 LCT LDB2 LDLRAP1 LEPROTL1 LETM1 LFNG LHFPL2 LIMS2 LINGO4 LINS1 LIPA LIPT1 LITAF LMNB1 LMNB2 LMO7 LMTK3 LPAR5 LPIN1 LPIN2 LRIG1 LRR1 LRRC1 LRRC20 LRRC28 LRRC38 LRRC8C LRRCC1 LRRN2 LRRN3 LSP1 LST1 LTA LTBP3 LTBP4 LUC7L LY6E LY86 LY9 LY96 LYPD3 LYSMD2 LYZ LZTFL1 M6PR MACF1 MACROH2A1 MACROH2A2 MAD2L1 MAD2L2 MAFB MAL MALT1 MAN1C1 MAP1A MAP2K1 MAP3K1 MAP3K20 MAPK13 MAPKAPK3 MARCKS MARCKSL1 MAST3 MAT2B MATK MBP MC1R MCL1 MCM10 MCM2 MCM4 MCM5 MCM7 MCOLN2 MCPH1 MED30 MELK METRNL MGME1 MIOS MIS18BP1 MITD1 MKI67 MKNK1 MLF2 MLKL MLLT11 MLLT6 MND1 MNS1 MOB3A MOB3C MPC1 MPZL2 MRPL52 MT1F MT2A MTA3 MTR MTRFR MTX3 MVB12B MX1 MXD1 MXD3 MYB MYL5 MYL6B MYO18A MYO7A MYOM1 MZT1 NAB2 NABP1 NAP1L4 NAT14 NBL1 NBPF3 NCALD NCAPD2 NCAPG NCAPG2 NCOA7 NCR3 NDFIP1 NDNF NDUFA2 NEIL1 NEIL3 NEK2 NELFE NELL2 NET1 NFATC3 NFKB1 NFKB2 NFKBIZ NHLRC3 NIN NINJ1 NINJ2 NINL NIPAL3 NKD2 NKG7 NLRC5 NLRP1 NLRP2 NME3 NNAT NOSIP NOTCH3 NPPC NPTN NPW NR4A2 NT5E NTPCR NUAK2 NUCKS1 NUCLEOLIN NUDT1 NUDT14 NUDT15 NUF2 NUP214 NUSAP1 OAS1 OAS2 OAS3 OASL ODC1 OIP5 OPN3 OPRL1 ORC1 OSBPL5 OSTF1 OTULINL OXNAD1 P2RX7 P2RY11 PAFAH2 PAG1 PAK1 PALLD PAOX PAQR8 PARP1 PARP3 PARVG PASK PATJ PATL2 PAXIP1 PBK PCBP1 PCBP4 PCCA PCED1B PCK2 PCLAF PCNA PDCD1 PDCD2L PDE3B PDE4B PDE6D PDE7B PDE9A PDSS1 PDXP PEA15 PECAM1 PELI2 PEX5 PFDN5 PFKFB3 PGAP3 PGGHG PGLYRP2 PGM1 PICK1 PIF1 PIK3C2B PIK3CD PIK3IP1 PIMREG PIN1 PIP4K2A PITPNC1 PITPNM1 PKMYT1 PKP4 PLA2G15 PLAAT4 PLAC8 PLCB2 PLCL1 PLCL2 PLEKHA2 PLEKHB1 PLEKHF1 PLEKHG1 PLIN2 PLK4 PLS1 PLSCR3 PLXND1 POC1A POLD2 POLQ PON1 PON2 PPCS PPM1M PPP1R13B PPP1R16B PPP1R18 PPP3CC PPP4C PRAG1 PRC1 PRCP PRDX2 PRF1 PRKAG2 PRKAR1A PRKCA PRKCH PRKCZ PRMT2 PRNP PRPF38A PRR5 PRRC2B PSAP PSIP1 PSMA6 PSMB2 PSMB7 PSMB9 PSRC1 PSTPIP1 PTCRA PTGDR PTGDR2 PTGER4 PTK2 PTP4A2 PTPN2 PTPN22 PTPN6 PTPRA PTPRE PTPRM PTTG1 PVRIG PXMP2 PXYLP1 PYGB PYHIN1 QTMAN RAB11FIP1 RAB24 RAB27A RAB29 RAB30 RAB43 RAB5IF RAB8B RAC1 RACGAP1 RAD51AP1 RAD54L RAG1 RALGDS RANBP10 RAP1GDS1 RAPGEF1 RAPGEF5 RARA RASAL3 RASD1 RASGRP2 RASSF2 RASSF5 RASSF6 RAVER1 RB1 RBBP4 RBL2 RBM20 RBM33 RCAN1 RCAN3 RCSD1 RDH10 REC8 RECQL4 REEP5 RELB REPIN1 RETREG1 RFC3 RFWD3 RGL4 RGS1 RGS12 RHBDD1 RHBDF2 RHOC RHOU RHPN1 RINL RIPK4 RIPOR1 RIPOR2 RMI2 RMND5A RNF144A RNF213 RNF216 RORB RORC RPL12 RPL22 RPL36 RPL9 RPS14 RPS18 RPS2 RPS23 RPS26 RPS27A RPS27L RPS5 RPS6KA1 RRAGD RRM1 RRM2 RSAD2 RTN3 RUFY3 RUNX3 RUSC1 S100A10 S100A4 S100A6 S1PR1 SAC3D1 SACK1D SAMD3 SAMD9L SAMSN1 SAP30 SAPCD2 SARDH SC5D SCARB2 SCD SCD5 SCML4 SCN9A SCPEP1 SCRN1 SDAD1 SDE2 SEC31B SEC61B SEH1L SEL1L3 SELENON SELL SEMA4D SERGEF SERINC2 SERPINB6 SERPINB9 SERPINE2 SERPINF1 SESN1 SETBP1 SFPQ SGO1 SGO2 SGSH SGSM2 SGTA SH2D3A SH3BP1 SH3GL3 SH3PXD2A SH3TC1 SHFL SHISA2 SHISA5 SHMT1 SIAH2 SIDT1 SIDT2 SIGIRR SIPA1 SIRPG SIVA1 SKA1 SKA2 SKA3 SKAP1 SKP1 SLA2 SLAMF1 SLAMF6 SLBP SLC12A9 SLC16A10 SLC18B1 SLC1A4 SLC1A5 SLC23A1 SLC27A1 SLC27A3 SLC29A1 SLC2A3 SLC2A6 SLC35A3 SLC35E3 SLC41A1 SLC41A3 SLC44A2 SLC66A3 SLC75A1 SLC9A1 SLFN11 SMAD3 SMAD7 SMARCA2 SMARCA4 SMARCD2 SMARCD3 SMC2 SMC3 SMPD3 SNRNP25 SNRPC SNTB1 SNX14 SNX30 SOD2 SOX8 SP110 SP140 SPA17 SPACA9 SPATA20 SPATA7 SPATS2L SPC24 SPC25 SPINK2 SPINT2 SPON1 SPRED2 SPRY1 SPTA1 SRGAP3 SRGN SSBP2 SSBP3 SSNA1 ST3GAL1 ST3GAL6 ST6GAL1 ST6GALNAC6 ST8SIA4 STAMBPL1 STAT1 STAT2 STAT3 STAT4 STAT5A STIL STIM2 STK10 STK11IP STK32B STK4 STMN1 STOM STX2 STXBP2 SUCLG2 SUN2 SUOX SYK SYS1 SYT11 SYTL2 TAGLN2 TALDO1 TAP1 TAP2 TAPBP TARP TBC1D10A TBC1D10C TBC1D19 TBC1D22B TBC1D4 TBC1D8 TBCD TBK1 TBXAS1 TC2N TCEA2 TCF12 TESMIN TFDP2 TFIP11 TGFBR2 THOP1 TIAM1 TIGD7 TIMP2 TJP2 TK1 TKT TM2D2 TM7SF3 TMED10 TMEM126B TMEM140 TMEM154 TMEM156 TMEM204 TMEM216 TMEM243 TMEM43 TMPO TMSB10 TNFAIP1 TNFRSF14 TNFRSF1A TNFRSF1B TNFRSF21 TNFRSF25 TNFRSF9 TNFSF10 TNFSF12 TNIP3 TNK2 TOMM7 TOP1MT TOP2A TOP6BL TOPBP1 TOX2 TPGS2 TPK1 TPM3 TPST2 TPX2 TRABD2A TRAF3IP3 TRAF5 TRAK2 TRANK1 TRIM21 TRIM22 TRIM28 TRIM4 TRIP13 TRMT5 TROAP TRPV2 TSEN54 TSHR TSPAN14 TSPAN17 TSPAN31 TSPAN32 TSPO TTC13 TTC39B TTK TUBA1A TUBA1B TUBA1C TUBA4A TUBB TUBB4B TUBG1 TXK TXN TXNRD1 TYMS TYSND1 U2AF1 U2AF1L4 UAP1L1 UBAC2 UBE2C UBE2E2 UBE2F UBE2J1 UBE2T UBR7 UHRF1 UPB1 UPF3A UPP1 UQCC4 UQCRB USP7 UTP25 VAMP1 VAT1 VAV3 VCAM1 VCL VEGFB VIPR1 VNN2 VOPP1 VPS41 VPS9D1 VRK1 VRK3 VSIR WDFY1 WDR19 WDR27 WDR37 WDR54 WEE1 WHRN WIPF1 WWP2 XAF1 XBP1 XCL1 YOD1 YPEL2 YWHAB YWHAH ZBTB24 ZBTB4 ZC3H12C ZCCHC14 ZFP36 ZFP36L1 ZFP90 ZMYM6 ZMYND11 ZNF189 ZNF200 ZNF217 ZNF219 ZNF25 ZNF274 ZNF280D ZNF296 ZNF30 ZNF322 ZNF395 ZNF415 ZNF419 ZNF444 ZNF550 ZNF613 ZNF615 ZNF627 ZNF683 ZNF689 ZNF783 ZNF791 ZNF816 ZNF821 ZNF831 ZNFX1 ZSCAN16 ZSCAN18 ZWINT ZYX
